Paper: PMC10637037
Source: Rummagene, which extracts columns of genes from supplementary tables. Genes are given as human symbols even where the study used another organism, and not in the table's order.

Column: djad126.nxml--Bait
Caption: relevant interactome partners correlative with PD-L1 localization (ie, excluded nuclear or endoplasmic reticulum proteins) (**Table 1**)  Membranous and cytoplasmic PD-L1 interactomeaPREYANXA7ESYT1ANXA11RTN4ILF2ZC3HAV1ILF3PDCD6IPAHCTF1FAM98AFAM98BHNRNPREPB41L2FAM129BERBINFERMT2PTPN2TPD52L2ARHGAP1SLC4A7SLC38A1STIM1NECTIN2CTNND1LBREFHD2ITGB5TRIP11MIFSTAMHNRNPA2B1DHX29AKAP12CKAP4
Genes (35): AHCTF1, AKAP12, ANXA11, ANXA7, ARHGAP1, CKAP4, CTNND1, DHX29, EFHD2, EPB41L2, ERBIN, ESYT1, FERMT2, HNRNPA2B1, HNRNPR, ILF2, ILF3, ITGB5, LBR, MIF, NECTIN2, NIBAN2, PDCD6IP, PTPN2, PYURF, RTN4, SLC38A1, SLC4A7, STAM, STIM1, TPD52L2, TRIP11, TSLIG3A, TSLIG3B, ZC3HAV1
